Source: Rummagene, which extracts columns of genes from supplementary tables. Genes are given as human symbols even where the study used another organism, and not in the table's order.

Genes (95): PITX2 PCDH15 SLC19A2 RPS6KA3 GJB6 FOXC1 ERCC2 POLR1D GPSM2 ATP6V1B1 MASP1 TBL1X EDNRB CHD7 CDKN1C COL9A1 SUCLA2 ACTG1 ACTB BTD ATP6V1B2 SLC52A2 PRPS1 KCNE1 SLC12A1 DLX5 GATA3 TFAP2A COL11A2 EDN3 ERCC3 TIMM8A COL9A2 BSND LHX3 COL9A3 COL4A4 HOXB1 CLPP SLC29A3 COL11A1 ARSB PAX3 MITF HARS2 MYH9 FGFR3 TCOF1 SALL4 CD151 NLRP3 SPINK5 LARS2 USH1G SLITRK6 ANKH FGF3 COL2A1 USH1C MANBA HSD17B4 SEMA3E PMP22 CACNA1D SLC26A4 ALMS1 WFS1 SIX1 EYA1 ABHD5 SALL1 ADGRV1 KCNQ1 JAG1 NDP CHSY1 WHRN SLC52A3 SOX10 COL4A5 BCS1L CIB2 POLR1C SNAI2 MYO7A SLC4A11 CDH23 CISD2 TBC1D24 USH2A DNMT1 CLRN1 COL4A3 DIAPH1 ABHD12
Column: NIHMS1586189-supplement-Supplementary_Table_2.xlsx-Syndrome_curation-Supplementary_Table_2_Syndrome_Curation
Caption: loss were evaluated to rule out the presence of other features of the syndrome (**Supplementary Table 2**)

Genes (140): TRIOBP CLDN14 GRXCR2 CEP78 LHFPL5 COL11A2 KITLG WHRN CLRN1 OTOA MYO15A KCNE1 TECTA CEMIP GRXCR1 MYH14 TMC1 BCS1L POU3F4 EPS8 HSD17B4 DIAPH3 CDC14A SYNE4 GSDME PCDH15 OTOGL DSPP HGF SOX10 BDP1 AIFM1 ESRRB PNPT1 PRPS1 ILDR1 CIB2 SLC26A5 S1PR2 FOXI1 USH1C DIAPH1 ADGRV1 TNC SIX5 ROR1 P2RX2 MCM2 GRHL2 MET SMPX NARS2 TMIE COL4A6 BSND SLITRK6 KCNQ4 MSRB3 MARVELD2 OSBPL2 HOMER2 MYO1C COCH KARS1 EYA1 ATP6V1B1 SIX1 OTOF CDH23 TJP2 DIABLO PAX3 TMTC2 GIPC3 CLPP CABP2 POU4F3 HARS1 AR ADCY1 CHD7 MYO6 GJB2 DNMT1 ESPN CD164 GJA1 WFS1 RIPOR2 MITF CISD2 PJVK CLIC5 EPS8L2 GJB3 TIMM8A STRC MYO7A EDNRB EDN3 MYO1F EYA4 RDX LRTOMT SLC44A4 CRYM LARS2 MYO1A PDZD7 CCDC50 PTPRQ MYO3A TMPRSS3 MYH9 HARS2 SNAI2 GPSM2 TBC1D24 CACNA1D CEACAM16 LOXHD1 ABHD12 USH1G TMEM132E SLC26A4 DCDC2 TSPEAR TUBB4B SERPINB6 GJB6 OTOG KCNJ10 SLC17A8 TPRN ACTG1 DMXL2 SLC52A2 USH2A ELMOD3 KCNQ1
Column: NIHMS1586189-supplement-Supplementary_Table_1.xlsx-Sheet1-Supplementary_Table_1_Gene-Disease_Validity_Scores
Caption: In total, 142 genes were curated by the working group (**Supplementary table 1**)

Paper: PMC7280024
